Paper: PMC10987816
Gene lists read by software from the paper's tables and supplementary files (Rummagene). Names were converted to human gene symbols, whatever the organism studied; row order is not kept.

Column: DataSheet_1.pdf-0-Target
Genes (9): CCR7, CD274, CD4, CD69, CD8A, ICOS, ITGAE, KLRG1, TIGIT

Column: DataSheet_1.pdf-3-Unnamed_0
Genes (5): CD4, CTLA4, ICOS, ITGAE, TIGIT
